Paper: PMC13548247
Source: Rummagene, which extracts columns of genes from supplementary tables. Genes are given as human symbols even where the study used another organism, and not in the table's order.

Column: jitc-14-9-s005.pdf-5-PIK3CA
Genes (7): CDH1 FLG HMCN1 KMT2C MAP3K1 TP53 TTN

Column: jitc-14-9-s005.pdf-6-TP53
Genes (9): GATA3 KMT2C MUC16 NCOR1 PIK3CA PTEN RYR2 TTN USH2A

Column: jitc-14-9-s011.csv--gene
Genes (40): APOC1 APOE CD69 CD74 CPA3 CST3 CTSB CTSD CXCL10 CXCL3 EEF1A1 GATA2 GNLY GZMA GZMB HLA-DRA HMOX1 HPGD HPGDS HSP90AA1 IFI30 IL32 JCHAIN LYZ MS4A2 MT-CO1 MT-CO2 MT2A MZB1 NKG7 RPL30 RPL34 RPS4X SLC18A2 SSR4 TMSB4X TPSAB1 TPSB2 TPSD1 ZFP36L2

Column: jitc-14-9-s012.csv--gene
Genes (119): ADM APOC2 BNIP3 BTG2 C1QA C1QB C1QC CCL17 CCL19 CCL22 CCL4L2 CCL5 CCL7 CCR7 CD68 CD9 CFD CHI3L1 CISD2 CLEC9A COTL1 CPVL CRIP1 CSTB CTSC CTSL CXCL1 CXCL2 CXCL3 EBI3 EEF1A1 EIF4E EMB EREG F13A1 FABP5 FDX1 FOSB FSCN1 GAPDH GCHFR GSTP1 HERPUD1 HILPDA HLA-A HLA-DPA1 HLA-DPB1 HMOX1 HSP90AA1 HSP90AB1 HSP90B1 HSPA5 HSPB1 HSPD1 IER2 IFI30 IFI6 IFIT1 IFIT3 IGFBP4 IGFBP7 IL1B ISG15 JUNB LIPA LTA4H LTB LYVE1 LYZ MARCKSL1 MFSD12 MGP MMP12 MMP9 MT-CO1 MT-CO3 MT1G MT1H MT1X MT2A MYL6 NCF1 NFKBIA PFN1 PLIN2 PLTP PMAIP1 PSAP PSME1 RNASE1 RPL10 RPL29 RPL30 RPL39 RPLP0 RPLP1 RPS18 RPS19 RPS26 RPS27 RPS28 RPS3 RPS6 S100A10 S100A9 SERPINB1 SH3BGRL3 SLC40A1 SLC6A6 SLC75A1 SOD2 SQSTM1 STMN1 TAP1 TIMP3 TMSB10 TSPO TXN WARS1
